Source: Rummagene, which extracts columns of genes from supplementary tables. Genes are given as human symbols even where the study used another organism, and not in the table's order.

Genes (6): DNAJC24, DPH1, DPH2, DPH3, DPH5, DPH7
Column: pone.0122462.s005.docx-0-Gene
Caption: PCR kit (Qiagen). Primer sequences for DPH1–5, DPH7, mesothelin, and β-actin are shown in **S1 Table**  Primer sequences for RT-qPCR.(DOCX)  Click here for additional data file

Genes (477): AARS1, ABCC2, ABCG1, ABL2, ABLIM1, ACADVL, ACTG1, ACTN1, ADRB2, AHCY, AJUBA, AK2, AKAP12, AKR1B1, ALAS1, ALDH1L2, ANKRD11, ANXA1, ANXA3, AP2B1, APP, ARCN1, AREG, ARF4, ARHGAP29, ARHGEF2, ASNS, ASPH, ATF4, ATP2A2, ATP2B4, ATP5F1B, ATXN2L, BCAR3, BCL2L1, BMAL2, BRD2, BSG, C19orf33, CALD1, CALR, CALU, CAMSAP2, CANT1, CANX, CAP1, CAPG, CAV2, CAVIN1, CBLC, CBS, CCL5, CCNB1IP1, CCND2, CCT4, CD44, CD55, CD9, CDCP1, CDKN1A, CEBPB, CEBPG, CLIC4, CNN2, COL17A1, COL7A1, COPA, COX4I1, CSNK1A1, CSTA, CSTB, CTNNAL1, CTNNB1, DBN1, DDX21, DDX3X, DERL1, DESI2, DGKA, DKK1, DNAJB9, DNAJC10, DNAJC3, DNM1L, DSP, DST, DUSP6, DUSP7, E2F7, EDEM1, EEF1A1, EEF1B2, EEF1G, EEF2, EFNB1, EGFR, EHBP1, EHD2, EIF1, EIF2S2, EIF3A, EIF3D, EIF3E, EIF3K, EIF4B, EIF4EBP1, EIF4H, ELL2, ELOVL1, EML2, EPRS1, ERCC1, ERRFI1, ESRP1, ESYT1, ETS1, FABP5, FARSA, FAU, FBL, FBLIM1, FBXO27, FEZ1, FHL1, FKBP4, FLNA, FMNL2, FN1, FOSB, FOSL1, FSCN1, FTL, FXYD3, G3BP1, GCLC, GDF15, GDI1, GFPT1, GJB3, GM2A, GNB1, GNG12, GOT1, GPI, GPT2, GPX1, GRB10, H1-0, HAS3, HECTD1, HERC5, HERPUD1, HIPK2, HK1, HK2, HMGA1, HMGA2, HNRNPA1, HNRNPC, HSP90B1, HSPA1A, HSPA1B, HSPA5, HSPA9, HUWE1, HYOU1, IARS1, IER2, IER3, IER5, IFI16, IFIT1, IFIT2, IFIT3, IL1A, IL6ST, IMPDH2, IRF6, ISG15, ITCH, ITGA2, ITGA6, ITGB1, ITGB4, ITPR3, JAG1, JMJD1C, JUNB, KCNG1, KDM4A, KHNYN, KIAA1191, KIF5B, KLF7, KRT14, KRT16, KRT17, KRT5, KRT6A, LAD1, LAMA3, LAMB3, LAMC2, LARP1, LARS1, LGALS1, LIMA1, LMO7, LONP1, LRRC8A, LRRFIP1, LTBR, LYPLA1, MACF1, MANF, MAP1B, MAP1LC3B, MAP4, MAP4K4, MAPK6, MCL1, MDH2, MEPCE, MET, MIA2, MICAL2, MKNK2, MLF2, MMP1, MMP14, MORF4L2, MT1X, MT2A, MTHFD2, MTSS1, MXD1, MYADM, MYC, MYL12A, MYL12B, MYOF, NACA, NAMPT, NAP1L1, NARS1, NDRG1, NDUFB9, NECTIN1, NET1, NEURL1, NIBAN1, NOLC1, NOP2, NOP53, NPM1, NQO1, NRG1, NUCB1, OASL, ODC1, PABPC1, PCK2, PDCD11, PDCD5, PDIA4, PDLIM7, PDP1, PFDN2, PFKFB3, PFKP, PHB2, PHGDH, PHLDA1, PHLDB2, PICALM, PKP1, PLEKHG5, PLP2, PNP, POLR2A, POMGNT1, PPA1, PPP1R10, PPP1R13L, PPP1R15A, PPP4R1, PRDX1, PRMT1, PRMT5, PRNP, PRRC2A, PSAT1, PTBP3, PTGS2, PTHLH, PTMS, PTP4A1, PTPN12, PTPRF, PVR, PYCR1, PYGB, RAB31, RAB38, RAB3B, RAB6A, RACK1, RAI14, RHOA, RPL10, RPL10A, RPL11, RPL12, RPL13, RPL13A, RPL14, RPL15, RPL17, RPL18, RPL18A, RPL19, RPL22, RPL23, RPL23A, RPL26, RPL27, RPL27A, RPL28, RPL29, RPL3, RPL30, RPL31, RPL32, RPL36, RPL36A, RPL37, RPL37A, RPL38, RPL39, RPL4, RPL41, RPL5, RPL6, RPL7, RPL7A, RPL9, RPS10, RPS11, RPS12, RPS14, RPS15, RPS16, RPS17, RPS18, RPS19, RPS20, RPS21, RPS23, RPS24, RPS25, RPS27, RPS27A, RPS28, RPS3, RPS3A, RPS4X, RPS5, RPS6, RPS8, RPS9, RPSA, RSL24D1, RTN4, RUVBL2, S100A11, S100A14, S100A6, SACK1A, SEL1L, SEMA3C, SEPHS2, SERINC2, SERP1, SERPINB5, SERPINE1, SERPINE2, SETX, SFN, SFPQ, SH3BGRL3, SH3PXD2A, SHC1, SHMT2, SIK1, SINHCAF, SLC16A1, SLC1A5, SLC25A3, SLC25A5, SLC25A6, SLC2A1, SLC2A3, SLC38A1, SLC38A2, SLC39A14, SLC3A2, SLC4A7, SLC7A1, SLC7A11, SLC7A5, SLC7A8, SLK, SND1, SNRPD2, SPATS2, SPIRE1, SQOR, SQSTM1, SRGAP1, SRSF6, SSH1, STC2, STRAP, SUPT5H, SYVN1, TARS1, TCEA1, TCOF1, TEP1, TES, TGFA, TMSB10, TMSB4X, TNC, TNFRSF10B, TNNT1, TNS4, TOMM20, TOP1, TP63, TPBG, TPD52L2, TPM4, TPT1, TRAM1, TRIB3, TRIM25, TRMT112, TSC22D1, TUBA1C, TUBB3, TUBB6, TXN, UBA52, UBC, UBE2H, UBE2S, UNC13A, UPP1, UQCRC1, UQCRH, USO1, USP9X, VDAC2, VEGFA, WARS1, XBP1, XPOT, YAP1, YARS1, YBX3, YME1L1, YWHAZ, ZC3HAV1, ZNF146, ZNF281, ZYX
Column: pone.0122462.s006.xlsx-Up-regualted_in_res-Unnamed_1
Caption: was separated in KLM-1-R’s up- (488 genes) and down- (501 genes) regulated genes, respectively (**S2 Table**)  List of differentially up- or down-regulated genes in KLM-1-R versus KLM-1-R as determined by RNA sequencing analysis.(XLSX)  Click here for additional data file

Genes (489): ACACA, ACLY, ACTR2, ACTR3, ADAM10, ADAM9, ADAR, ADGRG6, AGR2, AGRN, AHR, AKAP13, AKT1, ALDH1A3, ALDOA, ANLN, ANP32A, ANXA11, ANXA2, AP1B1, AP2M1, APLP2, ARF3, ARFGEF1, ARFGEF2, ARHGAP23, ARHGDIB, ARL6IP1, ATAD2, ATP11A, ATP6AP1, ATP6V0D1, B2M, B4GALT1, B4GALT5, BCLAF1, BHLHE40, CACNG4, CAMK2G, CAPN1, CAPN2, CAPRIN1, CARHSP1, CAST, CBX1, CBX3, CBX5, CBX6, CCDC80, CCN1, CCN2, CCNB1, CCND1, CCT6A, CD24, CD276, CD46, CDC45, CDC50A, CDH1, CDV3, CEACAM6, CELF1, CENPF, CFL1, CHCHD2, CHD4, CHMP4B, CHTF8, CLDN4, CLINT1, CLSTN1, CLTC, CNDP2, COL12A1, COMT, COTL1, CP, CTNNA1, CTNND1, CTSA, CTSD, CTSV, CYB5B, CYBA, CYP1A1, DAG1, DBI, DBNL, DDOST, DDR1, DDX46, DDX5, DDX56, DEK, DGCR2, DHCR24, DHCR7, DHFR, DHRS3, DHX15, DHX9, DIAPH1, DNAJA1, DSG2, DUSP1, DUSP3, DYNC1H1, DYNC2I2, E2F1, EBP, ECE1, EEF1D, EGR1, EHBP1L1, EIF2AK1, EIF3B, EIF4EBP2, EIF4G1, EIF4G2, EIF5, EIF5A, ELF3, EMP1, EMP2, ENC1, ENO1, ENSA, EPB41L1, EPHA2, EPHB2, EPS8L2, ERAP1, ERAP2, ERP29, EWSR1, EZR, F11R, F2RL1, F3, FADS1, FAM111B, FASN, FBLN1, FDFT1, FDPS, FEN1, FGFR3, FKBP9, FLII, FMR1, FNDC3B, FOSL2, FOXM1, FTH1, G6PD, GABRP, GALNT2, GALNT7, GANAB, GAPDH, GDE1, GGCT, GLG1, GLYR1, GOLM1, GOT2, GPC1, GPNMB, GPRC5A, GRHL2, GRN, GSPT1, GSR, GSTP1, H2AZ1, H2AZ2, H2BC12, H3-3A, HCFC1, HDAC1, HLA-A, HLA-B, HLA-C, HMGB1, HMGB2, HMGCR, HMGCS1, HMGN1, HMGN2, HNRNPA0, HNRNPA2B1, HNRNPA3, HNRNPD, HNRNPDL, HNRNPF, HNRNPK, HNRNPM, HNRNPR, HSP90AA1, HSP90AB1, HSPA8, HTT, ICMT, ID1, IGF2R, IGFBP3, IGFBP5, ILRUN, INF2, INSIG1, INTS1, IPO7, IPO9, IRF1, ITPRIPL2, JADE2, JUP, KDELR2, KDM1A, KIF23, KIF3B, KLF10, KLK6, KPNB1, KRT13, KRT18, KRT19, KRT23, KRT4, KRT7, KRT8, KRT80, KTN1, LAMA5, LAMP1, LASP1, LCP1, LDHA, LDLR, LGALS3BP, LIF, LMNB1, LPCAT1, LRATD2, LSS, LTBP3, LY6E, LYNX1, MACROH2A1, MAFK, MAL2, MALL, MAP3K14, MATR3, MAZ, MBTPS1, MCM2, MCM3, MCM4, MCM5, MCM6, MCM7, MDC1, MDK, MED15, MEIS2, MKI67, MLEC, MORF4L1, MRFAP1, MRPL49, MSH6, MSLN, MTHFD1, MUC16, MUC20, MVD, MYBL2, MYH9, MYL6, NAA50, NASP, NCAPD2, NCAPD3, NCOA7, NCOR2, NDUFB11, NEDD9, NF2, NFKBIA, NHSL3, NIBAN2, NIPSNAP1, NOMO2, NONO, NPEPPS, NPLOC4, NR2F2, NR4A1, NSD2, NUCKS1, NUCLEOLIN, NUP160, NUP210, OAS3, ORC4, P4HB, PACSIN3, PADI3, PAPOLA, PAPSS2, PARP14, PBX1, PCDH19, PCDH7, PCNA, PDLIM1, PDXDC1, PFN1, PFN2, PGAM1, PGD, PKM, PKP3, PLAAT4, PLAU, PLEC, PLK2, PLXNB2, PNN, POLD2, PPIA, PPL, PPM1G, PPT1, PRKDC, PRMT2IP, PROM2, PRPF19, PRPF8, PSAP, PSMA2, PSMA3, PSMA4, PSMA6, PSMB2, PSMC1, PSMC3, PSMD1, PSMD2, PSMD3, PTGES, PTGES3, PTMA, PTPRK, PURB, QSER1, RAB1B, RABL6, RAC1, RAD21, RAD23B, RALY, RANBP1, RANBP2, RBBP4, RBBP7, RBM3, RCC1, RCN1, RFWD3, RPL24, RPLP1, RPN2, RPS2, RRM1, RRM2, RXRA, S100A9, SACK1H, SAPCD2, SCD, SCNN1A, SDC1, SERF2, SET, SF3A1, SF3B1, SF3B2, SF3B3, SKAP2, SLC12A2, SLC25A1, SLC38A10, SLC39A1, SLC44A2, SMAD3, SMC1A, SMC2, SMC4, SMG1, SNRNP200, SNRPD3, SNX8, SORL1, SPATS2L, SPINT1, SPP1, SREBF1, SREBF2, SRRM2, SRSF5, SSRP1, ST14, ST3GAL1, STAT3, STIP1, SUN1, SYNCRIP, SYNE2, TACC3, TACSTD2, TAPBP, TARDBP, TEX261, TFPI2, TFRC, TGFB2, TGFBI, TGFBR2, TGOLN2, THBS1, THRAP3, TIMELESS, TIMP2, TINAGL1, TK1, TM9SF2, TM9SF3, TMED10, TMEM106C, TMPO, TNFAIP2, TNFAIP3, TNFRSF21, TNS3, TOP2A, TOPBP1, TP53I11, TPI1, TPM3, TRAF7, TRIO, TSPAN14, TSPAN3, TSPAN6, TTYH3, TUBA1B, TUBB, TUBB4B, TUG1, TXNRD1, TYMS, UBA1, UBB, UBE2L3, UBE2V1, UBE4B, UBN1, UNG, USP22, VCP, VOPP1, VSIG10, VSIR, WDR1, WEE1, WNT7B, XPO1, XRCC5, XRCC6, YBX1, YKT6, YWHAH, YWHAQ, ZFAND5, ZMIZ2, ZWINT
Column: pone.0122462.s006.xlsx-Down-regualted_in_res-Unnamed_1

Paper: PMC4372481
